Source: Rummagene, which extracts columns of genes from supplementary tables. Genes are given as human symbols even where the study used another organism, and not in the table's order.

Genes (7): SREBF2, DGAT2, DGAT1, SPTLC2, GAPDH, SPTLC1, SPTLC3
Column: cells-09-00537.nxml--Gene
Caption: referred to the control sample. The sequences of primers (from Invitrogen) are shown in **Table 1**  Real-Time RT-PCR primersGAPDHSREBF1ASREBF1CSREBF2ANFβ-MHCDGAT1DGAT2SPTLC1SPTLC2SPTLC3

Paper: PMC7140414
